Paper: PMC5668937 (part 2 of 2)
Source: Rummagene, which extracts columns of genes from supplementary tables. Genes are given as human symbols even where the study used another organism, and not in the table's order.

Column: supp_gr.223313.117_Supplemental_Tables.xlsx-Table_S5-Unnamed_34
Caption: Supplemental Material
Genes (439): AAAS, ABCA1, ACVR2A, ADA2, ADD2, AEN, AGO4, AK9, AKAP6, AKR1C1, ALKBH5, ALPL, AMD1, ANK2, ANK3, ANP32E, AOPEP, AP4B1, APOBEC3A, ARK2C, ARL16, ASXL3, ATAD2, ATCAY, ATL3, ATP5F1D, ATP5MF, B4GALT3, BACH2, BAG4, BASP1, BAZ2B, BCOR, BIRC5, BORA, BPHL, BRCA2, C19orf25, C8orf33, CADPS, CALM1, CANT1, CAP1, CASD1, CBX5, CCDC137, CCDC191, CCDC88A, CD47, CD96, CDC6, CDCA7, CDK1, CDKN1C, CDS2, CENPF, CENPN, CENPU, CEP170, CEP250, CERS2, CHEK2, CHRM3, CIT, CKAP2, CKS1B, CLASP2, CMIP, CNST, CNTN2, CNTNAP2, COMMD4, COPA, CORO1C, CPEB4, CPT1A, CRABP1, CRMP1, CRX, CSMD3, CSNK1G1, CXADR, CYP3A5, DAAM1, DAXX, DCC, DCHS1, DCHS2, DCX, DDX23, DDX24, DENND5B, DENND6B, DNAAF5, DNAJC5B, DNER, DPYSL3, DSG3, DST, DTL, DTX4, E2F2, EBF1, EBF2, EBF3, EDIL3, EED, EHBP1, EIF4A2, ELAPOR1, ELAVL2, ELAVL3, ELAVL4, ELMO1, EP300, EPB41L4A, EPS8L1, ERC2, EZR, FAM13C, FAM171B, FAM227B, FANCA, FBLIM1, FBXO5, FLCN, FMNL2, FMNL3, FRRS1L, FSD1L, FSIP2, FSTL4, GALNTL5, GBP4, GDAP2, GDI1, GET3, GFRA1, GINS1, GLRX, GNG12, GNG2, GNG3, GPC3, GPR157, GRIA2, GSE1, H2AZ1, H3-5, H4C3, HEG1, HELLS, HES6, HIP1R, HMGA1, HMGB1, HMGB2, HMGN2, HPCAL1, ID2, ID3, IFITM3, IFNLR1, IMPA1, INSIG1, INSM1, INTS7, ISOC1, ITGA2, KALRN, KANSL1L, KAT5, KBTBD12, KCNA7, KCNH8, KCNJ15, KCTD10, KCTD20, KIDINS220, KIF11, KIF15, KIF1A, KIF2C, KIF4A, KIF5A, KIF5C, KLF7, KLHL24, KLHL28, KNTC1, L1CAM, L1TD1, LAIR1, LAMC1, LANCL3, LEMD3, LIMCH1, LIN7A, LMO4, LRCH2, LRP2, LRRN3, LTBR, MACC1, MAF, MAGI1, MALL, MAP2, MAP3K7, MAP6, MAPK1IP1L, MAPRE2, MAPT, MCM10, MIS18BP1, MKI67, MLLT11, MMP16, MMS22L, MOB1A, MRM3, MTMR4, MTMR7, MUC20, MXRA7, MYO1B, MYT1, MYT1L, N4BP2L2, NAIP, NASP, NAV1, NBEA, NCAM1, NCAPD3, NCAPG, NCKAP5, NDC80, NDRG4, NDUFA3, NECAB1, NEDD9, NEFM, NEUROD4, NF1, NFASC, NGFR, NHLH1, NHLH2, NINL, NIPSNAP1, NOB1, NOL4L, NOLC1, NOVA1, NPAT, NPIPA3, NR1I3, NREP, NRP1, NT5DC1, NUAK1, NUMB, NUSAP1, ODF2, OMD, ONECUT1, ONECUT2, OPTN, ORMDL2, P2RX3, PABPC3, PCDH9, PCGF6, PCSK2, PDLIM5, PEAK3, PEX2, PGM2L1, PHLDA1, PHYHIPL, PIK3C3, PLAAT3, PLAT, PLEKHA6, PLEKHD1, PLK4, PLXNA2, POC1A, PPP1R12B, PRC1, PRCP, PRKCA, PRMT8, PRPF4, PRR11, PSAT1, PSD3, PTBP2, PTMS, PTN, PTPRG, PTPRS, PUM2, RAB18, RAB27A, RAB31, RAB6C, RACGAP1, RAD21, RAD51AP1, RAP1A, RASGEF1B, RBFOX2, RBM5, RBM6, RBP1, RERG, RFC1, RGMB, RGSL1, RNASEH2A, RNF152, ROBO1, ROBO2, RPS6KA2, RTN1, RTN4, RUFY3, RUNX1T1, SACK1D, SAE1, SAMD8, SCG3, SCN3A, SCN3B, SDCCAG8, SEC61A2, SELENON, SEMA3E, SEMA6A, SEMA6B, SENP7, SEPTIN10, SEPTIN3, SEPTIN6, SERF1A, SERF1B, SERINC1, SERTAD2, SFT2D2, SGIP1, SGSM1, SHROOM1, SLC25A18, SLC28A2, SLC38A9, SLC43A2, SLC7A14, SLIRP, SMIM12, SNAP25, SNAP91, SNCG, SNRNP27, SOX11, SOX4, SPAG5, SPARC, SPINK9, SRGAP3, SRRM4, SSBP3, SSRP1, ST18, ST7, STK10, STMN1, STMN2, SUCO, SYT1, SYT4, TACC2, TAGLN3, TAOK3, TARBP2, TBC1D1, TBC1D31, TDRP, TECPR1, TERF2IP, THSD7A, TMED3, TMEM132B, TMEM176B, TMEM178A, TMPO, TMSB4X, TOGARAM2, TP53BP1, TPX2, TRIM36, TRMT9B, TSPAN7, TTC3, TTC39B, TTK, TUBA1B, TUBB2B, TUBB3, TXNDC12, UNC79, UPF3A, UVRAG, VASH2, VAT1, VPS4A, VXN, WNT5A, XKR4, XKR9, YAF2, ZBTB1, ZBTB18, ZBTB6, ZBTB8B, ZC2HC1A, ZCCHC2, ZGRF1, ZIC2, ZIC4, ZNF254, ZNF317, ZNF429, ZNF461, ZNF592, ZNF711, ZNF91, ZSCAN25

Column: supp_gr.223313.117_Supplemental_Tables.xlsx-Table_S5-Unnamed_42
Caption: Supplemental Material
Genes (266): ACVR2A, ADAM23, AFG2A, AKAP6, AKR1C1, AKR1C2, AKT3, ALDH5A1, AMOTL1, ANK2, ANK3, ANKLE2, ANKMY1, APC, APTX, ARMH3, ATAT1, ATCAY, BCL7A, BRCA2, BSCL2, CA14, CADPS, CALM1, CBFA2T2, CBX5, CCDC142, CD200, CDCA7, CDK5, CDK9, CDKN1C, CDS2, CELF4, CEP250, CHD3, CLIP4, CNBP, CNPY2, CNTLN, CNTN2, CNTRL, COL2A1, COMMD4, CPE, CRABP1, CSE1L, CSTPP1, CTNND1, CXADR, CXXC4, DAAM1, DAG1, DCC, DCTD, DCX, DDX19A, DLL3, DNAJA2, DNMBP, DOCK5, DSG3, DSN1, DTX4, DUOX2, EBAG9, EBF1, EBF3, EDEM3, ELAVL2, ELAVL3, ELAVL4, ELOVL6, ENPP2, EPB41, ERC2, ETFB, FAM171B, FAM221A, FBLIM1, FGD4, FIGN, FLVCR1, FMNL2, FNDC5, FOXM1, FOXN2, FRRS1L, GART, GDAP1, GGCT, GLI3, GNAO1, GNG3, GPR137C, GPR173, GRHPR, GTF3C1, GUK1, H3-5, HELLS, HERPUD1, HNRNPA2B1, HOXB6, HPCAL1, HSPA9, IFNGR2, IFT20, INA, INVS, ITGA2, JUND, KCTD10, KDM5B, KIDINS220, KIF21B, KIF5A, KIF5C, KLHL24, LAIR1, LANCL3, LGR5, LIMCH1, LIN7A, LPAR2, LRRTM2, LSM1, MAP1A, MAP2, MAP6, MAPK12, MCM10, MCM6, MEIS1, MEMO1, MGST1, MIDN, MLLT11, MMS22L, MOXD1, MRM2, MRPS25, MTERF2, MTMR7, MYCL, NADSYN1, NCAM1, NEFM, NELL1, NEUROD1, NFASC, NHLH1, NHLH2, NLGN4X, NOL9, NOVA1, NPC2, NPIPA3, NPM1, NR1I3, NUP107, ONECUT2, OPTN, PAICS, PCDHB11, PDK1, PGAM4, PHLDA1, PLEKHD1, PLEKHH2, PLK3, POGLUT3, POLB, POLD3, POU2F2, PPAT, PPT1, PRICKLE2, PRMT8, PSD3, PTPRG, QKI, RAB2A, RAD54L2, RASGEF1B, RBP1, RDH10, RERG, REST, RFWD3, RGMB, RGS12, RHOU, RNASEK, RND3, RNF152, ROBO1, RPL41, RPL5, RPL7, RPLP0, RPN2, RREB1, RTN4, SAP18, SCG3, SCN3A, SDHD, SEC61G, SEMA5B, SEMA6A, SEMA6B, SEPTIN3, SFRP2, SGIP1, SKIL, SLC22A15, SLC33A1, SLC35A4, SLCO1A2, SLIRP, SNAP91, SNX5, SOX11, SOX4, SPARC, SRRM4, ST18, STK10, STMN2, SUPT16H, SVIP, SYT15, SYT4, TAGLN3, TBC1D24, TERF2, THSD7A, TIA1, TIMM10B, TK1, TMA7, TMEM106C, TP53INP2, TPGS1, TRAPPC1, TRIM2, TRO, TTC8, TTLL3, TUBB2A, UNC79, USP4, VPS13C, WDR35, YPEL5, YWHAZ, ZBTB8B, ZC3HAV1, ZFAND1, ZFP36L1, ZFYVE16, ZNF221, ZNF568, ZNF660, ZNF682

Column: supp_gr.223313.117_Supplemental_Tables.xlsx-Table_S5-Unnamed_43
Caption: Supplemental Material
Genes (267): ACVR2A, ADAM23, AFG2A, AKAP6, AKR1C1, AKR1C2, AKT3, ALDH5A1, AMOTL1, ANK2, ANK3, ANKLE2, ANKMY1, APC, APTX, ARMH3, ATAT1, ATCAY, BCL7A, BRCA2, BSCL2, CA14, CADPS, CALM1, CBFA2T2, CBX5, CCDC142, CD200, CDCA7, CDK5, CDK9, CDKN1C, CDS2, CELF4, CEP250, CHD3, CLIP4, CNBP, CNPY2, CNTLN, CNTN2, CNTRL, COL2A1, COMMD4, CPE, CRABP1, CSE1L, CSTPP1, CTNND1, CXADR, CXXC4, DAAM1, DAG1, DCC, DCTD, DCX, DDX19A, DLL3, DNAJA2, DNMBP, DOCK5, DSG3, DSN1, DTX4, DUOX2, EBAG9, EBF1, EBF3, EDEM3, ELAVL2, ELAVL3, ELAVL4, ELOVL6, ENPP2, EPB41, ERC2, ETFB, FAM171B, FAM221A, FBLIM1, FGD4, FIGN, FLVCR1, FMNL2, FNDC5, FOXM1, FOXN2, FRRS1L, GART, GDAP1, GGCT, GLI3, GNAO1, GNG3, GPR137C, GPR173, GRHPR, GTF3C1, GUK1, H3-5, HELLS, HERPUD1, HNRNPA2B1, HOXB6, HPCAL1, HSPA9, IFNGR2, IFT20, INA, INVS, ITGA2, JUND, KCTD10, KDM5B, KIDINS220, KIF21B, KIF5A, KIF5C, KLHL24, LAIR1, LANCL3, LGR5, LIMCH1, LIN7A, LPAR2, LRRTM2, LSM1, MAP1A, MAP2, MAP6, MAPK12, MCM10, MCM6, MEIS1, MEMO1, MGST1, MIDN, MLLT11, MMS22L, MOXD1, MRM2, MRPS25, MT-ATP6, MT-CYB, MTERF2, MTMR7, MYCL, NADSYN1, NCAM1, NEFM, NELL1, NEUROD1, NFASC, NHLH1, NHLH2, NLGN4X, NOL9, NOVA1, NPC2, NPIPA3, NPM1, NR1I3, NUP107, ONECUT2, OPTN, PAICS, PCDHB11, PDK1, PGAM4, PHLDA1, PLEKHD1, PLEKHH2, PLK3, POGLUT3, POLB, POLD3, POU2F2, PPAT, PPT1, PRICKLE2, PRMT8, PSD3, PTPRG, QKI, RAB2A, RAD54L2, RASGEF1B, RBP1, RDH10, RERG, REST, RFWD3, RGMB, RGS12, RHOU, RNASEK, RND3, RNF152, ROBO1, RPL41, RPL5, RPL7, RPLP0, RPN2, RREB1, RTN4, SAP18, SCG3, SCN3A, SEC61G, SEMA5B, SEMA6A, SEMA6B, SEPTIN3, SFRP2, SGIP1, SKIL, SLC22A15, SLC33A1, SLC35A4, SLCO1A2, SLIRP, SNAP91, SNX5, SOX11, SOX4, SPARC, SRRM4, ST18, STK10, STMN2, SUPT16H, SVIP, SYT15, SYT4, TAGLN3, TBC1D24, TERF2, THSD7A, TIA1, TIMM10B, TK1, TMA7, TMEM106C, TP53INP2, TPGS1, TRAPPC1, TRIM2, TRO, TTC8, TTLL3, TUBB2A, UNC79, USP4, VPS13C, WDR35, YPEL5, YWHAZ, ZBTB8B, ZC3HAV1, ZFAND1, ZFP36L1, ZFYVE16, ZNF221, ZNF568, ZNF660, ZNF682

Column: supp_gr.223313.117_Supplemental_Tables.xlsx-Table_S5-Unnamed_51
Caption: Supplemental Material
Genes (268): ABCC9, ABHD4, ADA2, ADGRG1, ADGRL3, ADNP, AFDN, AFG2A, AGTPBP1, AKAP11, ANK2, ANK3, ANKRD17, ANKRD18A, ANKRD36, ANKRD36B, APC, ARF1, ARFGAP2, ARMH4, ATAT1, ATCAY, ATP6V1B2, ATP6V1D, ATP6V1G1, ATP8A1, ATP9A, AURKB, AZIN1, BCL7A, BIRC5, BLOC1S6, BRI3BP, BSN, BUB1, CADM1, CADPS, CAMK1D, CARS1, CBLB, CCDC93, CCNB1, CCNB2, CCPG1, CCT5, CCZ1B, CD46, CDKN1C, CELF4, CENPF, CENPK, CEP152, CEP170, CIRBP, CKAP2L, CKS1B, CKS2, CLASP2, CLK1, CLSPN, CNTN2, CPE, CPEB4, CRABP1, CS, CXADR, CYLD, DAAM1, DCC, DCTN2, DCX, DDI2, DEK, DIAPH1, DNER, DPYSL3, DTNA, DYNC1H1, DYNC2I1, ECHDC2, EEF2, EIF1, EIF4EBP2, ELAVL4, ELMO1, ENC1, ENO1, EPHA3, EPM2AIP1, ERV3-1, EYA3, FAM171B, FAM241A, FOXN2, FTL, GALNT1, GANAB, GCC2, GDAP1, GDI1, GDI2, GJC1, GLIPR1, GNAL, GRIA1, GRIA2, H2AZ1, H2AZ2, HECTD4, HJURP, IGF1R, IMPDH2, INA, ITGB8, JARID2, KDM5B, KIAA0232, KIAA1191, KIAA1328, KIDINS220, KIF15, KIF1B, KIF23, KIF5A, KLF7, KLHL24, KMT2A, KNL1, KNTC1, KPNB1, L3MBTL3, LGALS8, LPIN1, LPP, LYST, MAB21L3, MAD2L1, MAP1A, MAP1B, MAP2, MAP3K13, MCM3, MCM7, MINDY2, MLLT11, MNT, MTF2, MYT1L, NARF, NAV1, NBEA, NCAM1, NDUFS1, NEDD4, NFIB, NIPSNAP1, NOL4L, NOVA1, NRP1, NRXN3, NSF, NSG1, NUP35, NUSAP1, OGA, ONECUT2, OPHN1, ORC4, PAK3, PBK, PCNA, PHLDA1, PIMREG, PMS2, PNISR, POU2F2, PPM1L, PPP3CA, PPP6C, PRC1, PRMT2, PRRC2C, PSD4, PTPRD, PTPRS, PTTG1, PWWP3A, QSER1, R3HDM2, RAB36, RAB3B, RAP1GDS1, RBFOX2, RBM6, RBP1, REST, RFC5, RGMB, RND3, RNF24, RNMT, RTL10, RTN4, RUNX1T1, SALL1, SBF2, SCAMP1, SCN3B, SCUBE1, SCUBE3, SECISBP2, SEMA6D, SENP7, SERINC1, SF1, SLC25A36, SLC6A5, SMARCA5, SMC4, SMIM14, SOX11, SOX4, SPATA13, SPTAN1, SRGAP1, SRGAP3, SSR4, ST18, ST6GAL2, STK39, STMN2, SUPT6H, SYT1, TACC2, TAGLN3, TBC1D8B, TCOF1, TENM3, TERF2IP, TFAP2A, TGIF2, TMEM45A, TMSB10, TNRC18, TOR1AIP1, TOX, TPX2, TRIM36, TTC3, TUBB2B, TULP4, UCHL1, UNC79, USP48, WSB1, YIPF4, ZBTB8A, ZFAND5, ZFHX3, ZFP36L2, ZKSCAN3, ZNF133, ZNF160, ZNF347, ZNF431, ZNF638, ZNF90, ZSCAN22

Column: supp_gr.223313.117_Supplemental_Tables.xlsx-Table_S5-Unnamed_52
Caption: Supplemental Material
Genes (272): ABCC9, ABHD4, ADA2, ADGRG1, ADGRL3, ADNP, AFDN, AFG2A, AGTPBP1, AKAP11, ANK2, ANK3, ANKRD17, ANKRD18A, ANKRD36, ANKRD36B, APC, ARF1, ARFGAP2, ARMH4, ATAT1, ATCAY, ATP6V1B2, ATP6V1D, ATP6V1G1, ATP8A1, ATP9A, AURKB, AZIN1, BCL7A, BIRC5, BLOC1S6, BRI3BP, BSN, BUB1, CADM1, CADPS, CAMK1D, CARS1, CBLB, CCDC93, CCNB1, CCNB2, CCPG1, CCT5, CCZ1B, CD46, CDKN1C, CELF4, CENPF, CENPK, CEP152, CEP170, CIRBP, CKAP2L, CKS1B, CKS2, CLASP2, CLK1, CLSPN, CNTN2, CPE, CPEB4, CRABP1, CS, CXADR, CYLD, DAAM1, DCC, DCTN2, DCX, DDI2, DEK, DIAPH1, DNER, DPYSL3, DTNA, DYNC1H1, DYNC2I1, ECHDC2, EEF2, EIF1, EIF4EBP2, ELAVL4, ELMO1, ENC1, ENO1, EPHA3, EPM2AIP1, ERV3-1, EYA3, FAM171B, FAM241A, FOXN2, FTL, GALNT1, GANAB, GCC2, GDAP1, GDI1, GDI2, GJC1, GLIPR1, GNAL, GRIA1, GRIA2, H2AZ1, H2AZ2, HECTD4, HJURP, IGF1R, IMPDH2, INA, ITGB8, JARID2, KDM5B, KIAA0232, KIAA1191, KIAA1328, KIDINS220, KIF15, KIF1B, KIF23, KIF5A, KLF7, KLHL24, KMT2A, KNL1, KNTC1, KPNB1, L3MBTL3, LGALS8, LPIN1, LPP, LYST, MAB21L3, MAD2L1, MAP1A, MAP1B, MAP2, MAP3K13, MCM3, MCM7, MINDY2, MLLT11, MNT, MT-CO2, MT-CYB, MT-ND4, MTF2, MYT1L, NARF, NAV1, NBEA, NCAM1, NDUFS1, NEDD4, NFIB, NIPSNAP1, NOL4L, NOVA1, NRP1, NRXN3, NSF, NSG1, NUP35, NUSAP1, OGA, ONECUT2, OPHN1, ORC4, PAK3, PBK, PCNA, PHLDA1, PIMREG, PMS2, PNISR, POU2F2, PPM1L, PPP3CA, PPP6C, PRC1, PRMT2, PRRC2B, PRRC2C, PSD4, PTPRD, PTPRS, PTTG1, QSER1, R3HDM2, RAB36, RAB3B, RAP1GDS1, RBFOX2, RBM6, RBP1, REST, RFC5, RGMB, RND3, RNF24, RNMT, RTL10, RTN4, RUNX1T1, SALL1, SBF2, SCAMP1, SCN3B, SCUBE1, SCUBE3, SECISBP2, SEMA6D, SENP7, SERINC1, SF1, SLC25A36, SLC6A5, SMARCA5, SMC4, SMIM14, SOD2, SOX11, SOX4, SPATA13, SPTAN1, SRGAP1, SRGAP3, SSR4, ST18, ST6GAL2, STK39, STMN2, SUPT6H, SYT1, TACC2, TAGLN3, TBC1D8B, TCOF1, TENM3, TERF2IP, TFAP2A, TGIF2, TMEM45A, TMSB10, TNRC18, TOR1AIP1, TOX, TPX2, TRIM36, TTC3, TUBB2B, TULP4, UCHL1, UNC79, USP48, WSB1, YIPF4, ZBTB8A, ZFAND5, ZFHX3, ZFP36L2, ZKSCAN3, ZNF133, ZNF160, ZNF347, ZNF431, ZNF638, ZNF90, ZSCAN22

Column: supp_gr.223313.117_Supplemental_Tables.xlsx-Table_S6-Unnamed_1; supp_gr.223313.117_Supplemental_Tables.xlsx-Table_S6-Unnamed_2
Caption: Supplemental Material
Genes (53): ACTG1, B2M, C3orf52, CCND2, CDH6, CDX2, CNTNAP2, COL14A1, CRABP1, DPPA4, DSP, DTX4, DUSP6, EFNA5, HOXA3, HOXC10, HOXC8, HOXC9, HOXD3, HS3ST3B1, IFITM1, KCNJ6, KIF21A, LRIG1, MEIS1, MLLT3, NCALD, NR6A1, NRP2, NTM, NUDT19, PAX6, PCDH15, PHYHIPL, PRTG, S100A11, SALL1, SALL3, SAT1, SFRP2, SKIDA1, SLIT2, SPARC, STMN1, SULT1C4, SYNGR1, TGFBI, TMEM132B, TMSB4X, WNT5A, XKR4, ZIC2, ZIC5

Column: supp_gr.223313.117_Supplemental_Tables.xlsx-Table_S6-Unnamed_5
Caption: Supplemental Material
Genes (114): ABCA1, ACBD3, ACTG1, ADD2, AGO1, ANK2, ARID5B, ARL4A, ASXL3, ATAT1, BICD1, BIRC5, C1orf21, CADPS, CBFA2T2, CCND2, CCNT1, CD200, CDKN1C, CDV3, CENPF, COTL1, CRABP1, CXXC4, DCX, DDX5, DGKB, DIXDC1, DLL1, DLL3, DOCK5, DPYSL3, DST, DTX4, EBF1, EDNRB, ELAVL2, ELAVL4, ELOVL6, EPHB1, FAM168A, FAM234B, FDFT1, FMNL2, FNDC5, GREB1L, GRSF1, GSE1, HES6, HMGA2, HOXA9, HOXD3, HS3ST3B1, ID2, JAM2, KIF5A, MAML2, MAP2, MAP6, MOB3B, NAA15, NCALD, NEUROD4, NEUROG1, NGFR, NHSL1, NLN, NREP, NTRK2, ONECUT1, ONECUT2, ORAI2, PAX6, PELO, PGM2L1, PHLDA1, PLCH1, PLP1, PPM1K, PPP3CA, PRMT8, PROX1, RASGEF1B, RCOR2, RGS16, RNF11, RNF24, RUVBL1, SALL3, SCG3, SCUBE3, SEMA6D, SFRP2, SH3BGRL3, SLC12A2, SLC44A1, SLC6A15, SLITRK2, SOX11, SOX4, SRRM4, STMN1, SUSD6, TAGLN3, TK1, TMSB4X, TRIM36, TRMT9B, VXN, WNT3, WSB1, ZC3HC1, ZDHHC18, ZEB1

Column: supp_gr.223313.117_Supplemental_Tables.xlsx-Table_S6-Unnamed_6
Caption: Supplemental Material
Genes (115): ABCA1, ACBD3, ACTG1, ADD2, AGO1, ANK2, ARHGAP11B, ARID5B, ARL4A, ASXL3, ATAT1, BICD1, BIRC5, C1orf21, CADPS, CBFA2T2, CCND2, CCNT1, CD200, CDKN1C, CDV3, CENPF, COTL1, CRABP1, CXXC4, DCX, DDX5, DGKB, DIXDC1, DLL1, DLL3, DOCK5, DPYSL3, DST, DTX4, EBF1, EDNRB, ELAVL2, ELAVL4, ELOVL6, EPHB1, FAM168A, FAM234B, FDFT1, FMNL2, FNDC5, GREB1L, GRSF1, GSE1, HES6, HMGA2, HOXA9, HOXD3, HS3ST3B1, ID2, JAM2, KIF5A, MAML2, MAP2, MAP6, MOB3B, NAA15, NCALD, NEUROD4, NEUROG1, NGFR, NHSL1, NLN, NREP, NTRK2, ONECUT1, ONECUT2, ORAI2, PAX6, PELO, PGM2L1, PHLDA1, PLCH1, PLP1, PPM1K, PPP3CA, PRMT8, PROX1, RASGEF1B, RCOR2, RGS16, RNF11, RNF24, RUVBL1, SALL3, SCG3, SCUBE3, SEMA6D, SFRP2, SH3BGRL3, SLC12A2, SLC44A1, SLC6A15, SLITRK2, SOX11, SOX4, SRRM4, STMN1, SUSD6, TAGLN3, TK1, TMSB4X, TRIM36, TRMT9B, VXN, WNT3, WSB1, ZC3HC1, ZDHHC18, ZEB1

Column: supp_gr.223313.117_Supplemental_Tables.xlsx-Table_S6-Unnamed_9; supp_gr.223313.117_Supplemental_Tables.xlsx-Table_S6-Unnamed_10
Caption: Supplemental Material
Genes (120): ABCA1, ACVR2A, ADD2, ALKBH5, ANK2, ANK3, ASXL3, ATCAY, ATP5F1D, BIRC5, BRCA2, CADPS, CCDC88A, CDKN1C, CENPF, CEP170, CLASP2, CRABP1, CRMP1, CSMD3, CXADR, DAAM1, DCC, DCHS2, DCX, DDX24, DENND6B, DPYSL3, DST, DTX4, EBF1, EBF2, EBF3, ELAVL2, ELAVL3, ELAVL4, ELMO1, EPS8L1, FAM171B, FLCN, FMNL2, FSTL4, GALNTL5, GLRX, GNG2, GNG3, GSE1, H3-5, H4C3, HES6, ID2, KALRN, KIDINS220, KIF5A, KIF5C, KLF7, LAMC1, MAP2, MAP6, MAPRE2, MLLT11, MOB1A, MYO1B, MYT1L, NASP, NCAM1, NEFM, NEUROD4, NFASC, NGFR, NHLH1, NOL4L, NOVA1, NREP, ONECUT1, ONECUT2, P2RX3, PCGF6, PEAK3, PGM2L1, PHLDA1, PRMT8, PTBP2, PTPRS, PUM2, RASGEF1B, RBFOX2, RBP1, ROBO1, RTN1, RTN4, RUFY3, RUNX1T1, SAE1, SCG3, SEMA6A, SERF1B, SLC28A2, SNAP25, SNCG, SOX11, SOX4, SRRM4, ST18, ST7, STMN1, STMN2, SYT1, SYT4, TAGLN3, TERF2IP, TMSB4X, TRIM36, TRMT9B, TTC39B, TUBB2B, TUBB3, VAT1, VXN, ZGRF1

Column: supp_gr.223313.117_Supplemental_Tables.xlsx-Table_S6-Unnamed_13; supp_gr.223313.117_Supplemental_Tables.xlsx-Table_S6-Unnamed_14
Caption: Supplemental Material
Genes (95): ACVR2A, AKAP6, AKR1C1, ANK2, ANK3, ATCAY, BRCA2, CADPS, CALM1, CBX5, CDCA7, CDKN1C, CDS2, CEP250, CNTN2, COMMD4, CRABP1, CXADR, DAAM1, DCC, DCX, DSG3, DTX4, EBF1, EBF3, ELAVL2, ELAVL3, ELAVL4, ERC2, FAM171B, FBLIM1, FMNL2, FRRS1L, GNG3, H3-5, HELLS, HPCAL1, ITGA2, KCTD10, KIDINS220, KIF5A, KIF5C, KLHL24, LAIR1, LANCL3, LIMCH1, LIN7A, MAP2, MAP6, MCM10, MLLT11, MMS22L, MTMR7, NCAM1, NEFM, NFASC, NHLH1, NHLH2, NOVA1, NPIPA3, NR1I3, ONECUT2, OPTN, PHLDA1, PLEKHD1, PRMT8, PSD3, PTPRG, RASGEF1B, RBP1, RERG, RGMB, RNF152, ROBO1, RTN4, SCG3, SCN3A, SEMA6A, SEMA6B, SEPTIN3, SGIP1, SLIRP, SNAP91, SOX11, SOX4, SPARC, SRRM4, ST18, STK10, STMN2, SYT4, TAGLN3, THSD7A, UNC79, ZBTB8B

Column: supp_gr.223313.117_Supplemental_Tables.xlsx-Table_S6-Unnamed_17
Caption: Supplemental Material
Genes (45): AFG2A, ANK2, ANK3, APC, ATAT1, ATCAY, BCL7A, CADPS, CDKN1C, CELF4, CNTN2, CPE, CRABP1, CXADR, DAAM1, DCC, DCX, ELAVL4, FAM171B, FOXN2, GDAP1, INA, KDM5B, KIDINS220, KIF5A, KLHL24, MAP1A, MAP2, MLLT11, NCAM1, NOVA1, ONECUT2, PHLDA1, POU2F2, RBP1, REST, RGMB, RND3, RTN4, SOX11, SOX4, ST18, STMN2, TAGLN3, UNC79

Column: supp_gr.223313.117_Supplemental_Tables.xlsx-Table_S6-Unnamed_18
Caption: Supplemental Material
Genes (46): AFG2A, ANK2, ANK3, APC, ATAT1, ATCAY, BCL7A, CADPS, CDKN1C, CELF4, CNTN2, CPE, CRABP1, CXADR, DAAM1, DCC, DCX, ELAVL4, FAM171B, FOXN2, GDAP1, INA, KDM5B, KIDINS220, KIF5A, KLHL24, MAP1A, MAP2, MLLT11, MT-CYB, NCAM1, NOVA1, ONECUT2, PHLDA1, POU2F2, RBP1, REST, RGMB, RND3, RTN4, SOX11, SOX4, ST18, STMN2, TAGLN3, UNC79

Column: supp_gr.223313.117_Supplemental_Tables.xlsx-Table_S7-Unnamed_1; supp_gr.223313.117_Supplemental_Tables.xlsx-Table_S7-Unnamed_2
Caption: Supplemental Material
Genes (52): B2M, C3orf52, CCND2, CDH6, CDX2, CNTNAP2, COL14A1, CRABP1, DPPA4, DSP, DTX4, DUSP6, EFNA5, HOXA3, HOXA9, HOXC10, HOXC8, HOXC9, HOXD3, HS3ST3B1, IFITM1, KCNJ6, KIF21A, LRIG1, MEIS1, MLLT3, NCALD, NR6A1, NRP2, NTM, NUDT19, PAX6, PCDH15, PHYHIPL, PRTG, S100A11, SALL1, SALL3, SAT1, SFRP2, SKIDA1, SLIT2, SPARC, SULT1C4, SYNGR1, TGFBI, TMEM132B, TMSB4X, WNT5A, XKR4, ZIC2, ZIC5

Column: supp_gr.223313.117_Supplemental_Tables.xlsx-Table_S7-Unnamed_5; supp_gr.223313.117_Supplemental_Tables.xlsx-Table_S7-Unnamed_6
Caption: Supplemental Material
Genes (155): ABCA1, AGO1, AKAP6, AKR1C1, ALKBH5, ANK2, ANK3, ATAT1, ATCAY, BICD1, CADPS, CALM1, CBFA2T2, CBX5, CCNT1, CD200, CDKN1C, CELF4, CENPF, CEP170, CLASP2, CNTN2, COTL1, CPE, CSMD3, CXADR, CXXC4, DAAM1, DCC, DCHS2, DCX, DDX5, DGKB, DLL1, DLL3, DPYSL3, DST, EBF1, EBF2, EBF3, EDNRB, ELAVL2, ELAVL3, ELAVL4, ELOVL6, EPS8L1, ERC2, FAM168A, FAM171B, FDFT1, FMNL2, FNDC5, FOXN2, FRRS1L, GDAP1, GLRX, GNG2, GNG3, GSE1, HELLS, HES6, HMGA2, INA, KALRN, KIDINS220, KIF5A, KIF5C, KLF7, KLHL24, LAMC1, LIN7A, MAP1A, MAP2, MAP6, MAPRE2, MLLT11, MOB1A, MOB3B, MTMR7, MYO1B, MYT1L, NCAM1, NEFM, NEUROD4, NEUROG1, NFASC, NGFR, NHLH1, NHLH2, NLN, NOL4L, NOVA1, NREP, NTRK2, ONECUT1, ONECUT2, OPTN, P2RX3, PELO, PGM2L1, PHLDA1, PLP1, POU2F2, PPM1K, PRMT8, PROX1, PSD3, PTBP2, PTPRG, PTPRS, RASGEF1B, RBP1, REST, RGMB, RGS16, RND3, RNF152, ROBO1, RTN1, RTN4, RUFY3, RUNX1T1, SAE1, SCG3, SCN3A, SEMA6A, SEMA6D, SGIP1, SLC12A2, SLC44A1, SLC6A15, SLITRK2, SNAP25, SNAP91, SNCG, SOX11, SOX4, SRRM4, ST18, ST7, STMN2, SUSD6, SYT1, SYT4, TAGLN3, TERF2IP, THSD7A, TRIM36, TRMT9B, UNC79, VAT1, VXN, WSB1, ZDHHC18, ZEB1

Column: supp_gr.223313.117_Supplemental_Tables.xlsx-Table_S8-Unnamed_1; supp_gr.223313.117_Supplemental_Tables.xlsx-Table_S8-
Caption: Supplemental Material
Genes (193): ADNP, ARID3A, ARID5B, ARNT, ASCL1, BACH1, BACH2, BAZ2B, CDX2, CERS2, CRX, DEAF1, E2F2, E2F3, EBF1, EBF2, EBF3, ELK3, EN2, ESRRG, ETV5, FOXM1, FOXN2, FOXO1, GLI3, HES2, HES6, HIF1A, HMGA1, HMGA2, HMGB1, HMGB2, HMGXB4, HOXA10, HOXA3, HOXA5, HOXA9, HOXB3, HOXB4, HOXB5, HOXB6, HOXC10, HOXC6, HOXC8, HOXC9, HOXD3, ID2, ID3, IKZF2, INSM1, IRF2, IRX2, IRX3, JARID2, JUND, KAT7, KDM5B, KLF7, LIN28A, MAF, MECOM, MEIS1, MEIS2, MNT, MYCL, MYT1, MYT1L, NEUROD1, NEUROD4, NEUROG1, NFE2L1, NFIB, NHLH1, NHLH2, NR1I3, NR6A1, ONECUT1, ONECUT2, PAX6, PAX8, PBX1, PBX3, PLAGL1, POU2F2, POU3F2, POU6F2, PRDM2, PRDM8, PROX1, RCOR2, REST, RFX3, RFX4, RFX5, RFX7, RREB1, RUNX2, SALL1, SALL2, SALL4, SATB1, SOX11, SOX13, SOX3, SOX4, SOX6, SOX9, SP3, SP4, SSRP1, ST18, TADA2B, TBX15, TCF12, TCF4, TEAD2, TERF2, TFAP2A, TGIF2, TOX, TSC22D1, TSC22D2, TULP4, USF3, VSX1, ZBTB1, ZBTB18, ZBTB26, ZBTB6, ZBTB8A, ZEB1, ZEB2, ZFHX3, ZFHX4, ZFP37, ZFP62, ZFTA, ZHX1, ZIC2, ZIC4, ZIC5, ZKSCAN1, ZKSCAN2, ZKSCAN3, ZNF101, ZNF133, ZNF136, ZNF16, ZNF160, ZNF189, ZNF197, ZNF221, ZNF226, ZNF254, ZNF274, ZNF302, ZNF317, ZNF329, ZNF33A, ZNF347, ZNF35, ZNF418, ZNF429, ZNF430, ZNF431, ZNF439, ZNF441, ZNF461, ZNF473, ZNF480, ZNF507, ZNF514, ZNF536, ZNF549, ZNF555, ZNF559, ZNF568, ZNF611, ZNF614, ZNF649, ZNF660, ZNF674, ZNF682, ZNF711, ZNF74, ZNF799, ZNF829, ZNF90, ZNF91, ZSCAN22, ZSCAN25, ZSCAN30, ZSCAN32

Column: supp_gr.223313.117_Supplemental_Tables.xlsx-Table_S8-Unnamed_5; supp_gr.223313.117_Supplemental_Tables.xlsx-Table_S8-Unnamed_6
Caption: Supplemental Material
Genes (26): CDX2, HOXA3, HOXB3, HOXB4, HOXC10, HOXC8, HOXC9, HOXD3, IRX2, IRX3, MEIS1, MEIS2, NFE2L1, NR6A1, PAX6, POU6F2, SALL1, TBX15, USF3, ZIC2, ZIC5, ZKSCAN1, ZKSCAN3, ZNF197, ZNF302, ZNF649

Column: supp_gr.223313.117_Supplemental_Tables.xlsx-Table_S8-Unnamed_9; supp_gr.223313.117_Supplemental_Tables.xlsx-Table_S8-Unnamed_10
Caption: Supplemental Material
Genes (86): ARID3A, ARID5B, ARNT, ASCL1, CDX2, DEAF1, E2F3, EBF1, ELK3, EN2, ETV5, FOXM1, FOXO1, HES2, HES6, HIF1A, HMGA2, HMGB1, HMGB2, HMGXB4, HOXA10, HOXA3, HOXA9, HOXC10, HOXC6, HOXC8, HOXC9, HOXD3, ID2, IKZF2, IRF2, KAT7, KDM5B, MEIS1, NEUROD4, NEUROG1, NR6A1, ONECUT1, ONECUT2, PAX6, PAX8, PBX3, POU3F2, PRDM8, PROX1, RCOR2, RFX3, RFX4, RFX5, RFX7, RUNX2, SALL1, SALL4, SATB1, SOX11, SOX4, SOX6, SOX9, TCF12, TCF4, TEAD2, TERF2, TSC22D1, VSX1, ZBTB1, ZEB1, ZFHX4, ZFP37, ZFP62, ZIC2, ZIC5, ZKSCAN2, ZNF136, ZNF189, ZNF226, ZNF329, ZNF430, ZNF439, ZNF441, ZNF473, ZNF480, ZNF559, ZNF611, ZNF799, ZSCAN30, ZSCAN32

Column: supp_gr.223313.117_Supplemental_Tables.xlsx-Table_S8-Unnamed_13; supp_gr.223313.117_Supplemental_Tables.xlsx-Table_S8-Unnamed_14
Caption: Supplemental Material
Genes (63): ARID5B, BACH1, EBF1, EBF2, EBF3, ESRRG, HES6, HMGA2, HOXA5, HOXA9, HOXB5, HOXD3, ID2, KLF7, LIN28A, MECOM, MEIS2, MYT1L, NEUROD1, NEUROD4, NEUROG1, NHLH1, ONECUT1, ONECUT2, PAX6, PBX1, PLAGL1, PRDM2, PROX1, RCOR2, SALL2, SOX11, SOX13, SOX3, SOX4, SP3, SP4, ST18, TADA2B, TSC22D2, ZBTB26, ZEB1, ZEB2, ZFHX3, ZFTA, ZHX1, ZNF101, ZNF16, ZNF274, ZNF33A, ZNF35, ZNF418, ZNF507, ZNF514, ZNF536, ZNF549, ZNF555, ZNF614, ZNF660, ZNF674, ZNF74, ZNF829, ZNF90

Column: supp_gr.223313.117_Supplemental_Tables.xlsx-Table_S8-Unnamed_17; supp_gr.223313.117_Supplemental_Tables.xlsx-Table_S8-Unnamed_18
Caption: Supplemental Material
Genes (41): BACH2, BAZ2B, CERS2, CRX, E2F2, EBF1, EBF2, EBF3, HES6, HMGA1, HMGB1, HMGB2, ID2, ID3, INSM1, KLF7, MAF, MYT1, MYT1L, NEUROD4, NHLH1, NHLH2, NR1I3, ONECUT1, ONECUT2, SOX11, SOX4, SSRP1, ST18, ZBTB1, ZBTB18, ZBTB6, ZIC2, ZIC4, ZNF254, ZNF317, ZNF429, ZNF461, ZNF711, ZNF91, ZSCAN25

Column: supp_gr.223313.117_Supplemental_Tables.xlsx-Table_S8-Unnamed_21; supp_gr.223313.117_Supplemental_Tables.xlsx-Table_S8-Unnamed_22
Caption: Supplemental Material
Genes (26): EBF1, EBF3, FOXM1, FOXN2, GLI3, HOXB6, JUND, KDM5B, MEIS1, MYCL, NEUROD1, NHLH1, NHLH2, NR1I3, ONECUT2, POU2F2, REST, RREB1, SOX11, SOX4, ST18, TERF2, ZNF221, ZNF568, ZNF660, ZNF682

Column: supp_gr.223313.117_Supplemental_Tables.xlsx-Table_S8-Unnamed_25; supp_gr.223313.117_Supplemental_Tables.xlsx-Table_S8-Unnamed_26
Caption: Supplemental Material
Genes (28): ADNP, FOXN2, JARID2, KDM5B, KLF7, MNT, MYT1L, NFIB, ONECUT2, POU2F2, REST, SALL1, SOX11, SOX4, ST18, TFAP2A, TGIF2, TOX, TULP4, ZBTB8A, ZFHX3, ZKSCAN3, ZNF133, ZNF160, ZNF347, ZNF431, ZNF90, ZSCAN22
